Source: Rummagene, which extracts columns of genes from supplementary tables. Genes are given as human symbols even where the study used another organism, and not in the table's order.

Genes (28): SOX9 SOX2 MYCN SNAI1 BCL2 FOXA1 E2F3 RB1 UBE2C REG4 IGF1R TP53 SYP PTEN REST ONECUT2 PROM1 SRRM4 CXCR2 AURKA EZH2 KLF4 CD44 APOA1 ENO2 POU5F1 FOXA2 CHGA
Column: AJA-23-400.nxml--Gene_symbol
Caption: **Supplementary Table 1**  All the full names of the genes in Figure 2cAPOA1RB1TP53PTENFOXA1RESTEZH2AURKAMYCNFOXA2SOX2SRRM4CHGAENO2SYPCXCR2ONECUT2CD44PROM1POU5F1SOX9KLF4IGF1RREG4UBE2CBCL2E2F3SNAI1

Paper: PMC8269822
